Paper: PMC7733008
Source: Rummagene, which extracts columns of genes from supplementary tables. Genes are given as human symbols even where the study used another organism, and not in the table's order.

Column: mmc1.docx-0-Gene
Caption: Multimedia component 1
Genes (23): MBD3 KRT1 PCNA SPTLC1 LHX2 FLG CCL20 CXCL1 SOX9 KRT15 S100A8 BMP4 TLR2 S100A7 IL6 SHH CXCL2 S100A12 CD34 IVL IL22 IL17A GAPDH
